Gene lists read by software from the paper's tables and supplementary files (Rummagene). Names were converted to human gene symbols, whatever the organism studied; row order is not kept.

Genes (35): AARS1, ABR, ACAT1, ACO2, ACP1, ADD1, ADD3, ADK, ADSS2, AHCY, AKR1B1, ALDH2, ALDH3A2, ALDH7A1, ALDH9A1, ALDOA, ANPEP, ANXA11, ANXA7, AP1B1, AP2A1, AP2A2, ARCN1, ARHGAP1, ARSB, ASNS, ATP1A1, ATP2A2, ATP2B4, ATP6AP1, ATP6V1A, BCAT2, BLVRB, RHOA, SLC25A5
Column: 42003_2025_8833_MOESM1_ESM.pdf-1-Gene_name

Genes (37): AKR1C2, CALD1, CALM3, CAPG, CAPNS1, CARS1, CAT, CAV1, CD151, CD44, CD47, CDC42, CIRBP, CLPTM1, CLTA, CLTC, COL6A1, COL8A1, COMT, COPA, COPB1, COX7A2, CTNNB1, CTPS1, CYB5R3, DAB2, DARS1, DDB1, DDX6, DECR1, DLD, DNM2, DYNC1H1, DYNC1I2, DYNC1LI2, SERPINH1, TIMM8A
Column: 42003_2025_8833_MOESM1_ESM.pdf-2-CA12

Genes (37): EEF1G, EIF4B, ELAVL1, ENO1, EPB41L2, EPHX1, EPS8, ERH, ETF1, FDPS, FLNB, FTH1, FUS, FYN, GAA, GART, GCSH, GDI2, GFPT1, GLG1, GNS, GOT1, GSN, GSS, GYG1, HADHB, HAGH, HDLBP, HEXA, HEXB, HK1, HMGB1, HNRNPA1, HNRNPH2, STOM, UBE2K, XRCC6
Column: 42003_2025_8833_MOESM1_ESM.pdf-3-ECHS1

Genes (37): ABCC1, EIF3E, HSP90AB1, IARS1, IKBKB, ILF2, IPO5, ITGA2, ITGA3, ITPR1, IVD, KARS1, KLC1, KRT1, LAMB1, LAMP1, LMNA, LMO7, LTA4H, LTF, MAN2B1, MDH2, ME1, MGST3, MMP14, MSN, MTAP, MTHFD1, MYH10, MYH9, MYO1B, NAP1L1, NCAM1, NDUFA10, NDUFA8, NDUFS2, TNPO1
Column: 42003_2025_8833_MOESM1_ESM.pdf-4-HPRT1

Genes (37): CTSA, DNAJC3, NMT1, NONO, NUCB2, PAFAH1B1, PAFAH1B2, PEBP1, PEPD, PGK1, PIN1, PITPNA, PKM, PLEC, PLOD1, PLOD2, PLS3, PML, PPP1CA, PPP1CB, PPP2R1A, PPP3CA, PRCP, PRKAR1A, PRKCA, PSMA1, PSMA3, PSMA4, PSMA6, PSMB2, PSMB4, PSMB5, PSMC1, PSMD1, SERPINE1, SERPINE2, SLC25A3
Column: 42003_2025_8833_MOESM1_ESM.pdf-5-RPL10A

Genes (37): PSMD12, PTBP1, PYGB, RAB13, RAB5C, RAB6A, RAC1, RALA, RANGAP1, RARS1, RBBP7, RBM3, RPA3, RPL10, RPL19, RPL27A, RPL31, RPL6, RPS19, RPS3, RPS5, RPS6, RSU1, SCP2, SDHA, SDHB, SKP1, SLC2A1, SNRPD1, SNRPN, SNTB2, SNX1, SRSF7, ST13, STAT1, STIM1, UPF1
Column: 42003_2025_8833_MOESM1_ESM.pdf-6-PSMD11

Genes (37): AP3B1, CCT3, CUL4B, EEA1, FXR1, NIPSNAP1, PDLIM4, PDXK, RUVBL1, STX7, TCP1, TFRC, TGM2, THBS1, TMBIM6, TPD52L1, TPM1, TSN, TSPAN6, TUBA4A, TUFM, TXN, UBA1, UBE2D2, UCHL3, UGDH, UTRN, VCL, VCP, VDAC1, VDAC2, WARS1, WFS1, XPO1, YARS1, YWHAB, YWHAZ
Column: 42003_2025_8833_MOESM1_ESM.pdf-7-TBCD

Genes (37): ACTR1A, AKAP12, ALYREF, ARPC2, ATP6V1G1, BASP1, CNPY2, COX5A, DYNLL1, ECI2, EDIL3, EIF3B, EIF3D, EIF3F, G3BP1, GSTO1, HNRNPDL, IQGAP1, MACROH2A1, NAPA, NDRG1, NPEPPS, PDCD6IP, PDE5A, PDIA4, PLIN3, RBM39, RBM8A, RTN3, SNX3, SORBS3, SUCLA2, THRAP3, TOMM70, TUBB3, UBAP2L, WASF2
Column: 42003_2025_8833_MOESM1_ESM.pdf-8-USO1

Genes (37): ARL6IP5, CAP1, CAP2, CCT2, CCT4, CCT8, COPE, COPZ1, DNAJB4, ERLIN2, ERP44, FERMT2, FKBP9, HIBADH, IMMT, KDELR1, MESD, NUDT4, PITRM1, PRDX4, PTGR1, RAB10, RAB21, RAB35, RALY, RBPMS, RER1, RRAS2, SEC31A, SNRNP200, SUB1, SUGT1, SWAP70, TMED10, U2AF2, UQCR11, YWHAQ
Column: 42003_2025_8833_MOESM1_ESM.pdf-9-SEC23A

Genes (37): AK3, ANKFY1, BCL2L13, CLIC4, COTL1, DBNL, EHD2, EIF3L, ERO1A, ETHE1, HSD17B12, LAP3, LARS1, MACF1, NNT, NPTN, NSDHL, OLA1, PCYOX1, PDLIM3, PGLS, PHGDH, PLD3, PPME1, RBMX, REXO2, RPL13A, RPL26L1, SAMM50, SEC11A, SEC61A1, SLC25A24, TARDBP, TMED5, TMED7, TRA2A, UFC1
Column: 42003_2025_8833_MOESM1_ESM.pdf-10-EXOC7

Genes (37): AHNAK, APOO, CAB39, CARS2, CNDP2, COLGALT1, CORO1B, CYBRD1, DIABLO, EFHD1, ENOPH1, EPS15L1, ESYT2, MMS19, NANS, NCEH1, NIBAN2, OCIAD1, PCBP3, PGM2, RAB1B, RAB23, RCN3, RTN4, SEPTIN11, SLC44A2, SPCS3, SYNC, TIGAR, TMEM106B, TXNDC5, UBA6, UGGT1, UNC45A, VPS13C, VPS29, WLS
Column: 42003_2025_8833_MOESM1_ESM.pdf-11-FKBP7

Genes (16): ARL8A, CALHM5, DYNLL2, EOGT, FAM114A1, GALM, HNRNPA3, MYADM, NIBAN1, PALM2AKAP2, PEDS1-UBE2V1, PGM2L1, PRUNE2, SFXN1, STT3B, VKORC1L1
Column: 42003_2025_8833_MOESM1_ESM.pdf-12-DPY30

Paper: PMC12500941
